Paper: PMC3091705
Source: Rummagene, which extracts columns of genes from supplementary tables. Genes are given as human symbols even where the study used another organism, and not in the table's order.

Column: 1471-2164-11-556.nxml--Gene
Caption: differential expression of various identified genes, 16 up-regulated genes, with the increase ranging from **2**  Validation of microarray results by qPCRIL1BS100A9S100A12HSP90IL8HSP70TIMP1IL6SOD2NRAMP1SELEPLAUCCL19haptocorrinTLR-2ALOX15
Genes (14): SOD2 PLAU ALOX15 IL1B IL6 CCL19 SELE TCN1 CXCL8 S100A12 S100A9 TIMP1 HSPA1A SLC11A1
